Paper: PMC10133763
Source: Rummagene, which extracts columns of genes from supplementary tables. Genes are given as human symbols even where the study used another organism, and not in the table's order.

Column: mmc1.xlsx-Table_S3a_IVs-Unnamed_6
Caption: Multimedia component 1
Genes (8): BPNT1, C1orf115, DUSP10, MARK1, MTARC1, MTARC2, RAB3GAP2, SLC30A10

Column: mmc1.xlsx-Table_S22-Unnamed_7
Caption: Multimedia component 1
Genes (11): MT-ATP6, MT-CO1, MT-CO2, MT-CYB, MT-ND1, MT-ND2, MT-ND3, MT-ND4, MT-ND4L, MT-ND5, MT-ND6
